Paper: PMC8494348 (part 1 of 2)
Source: Rummagene, which extracts columns of genes from supplementary tables. Genes are given as human symbols even where the study used another organism, and not in the table's order.

Column: pone.0257161.s002.xlsx-all_3-Gene_Name
Caption: 20 of pregnancy and mares with oxytocin-extended luteal function 767 transcripts were differentially expressed. **S2 Table**  TPM values, p-value and fold changes for all transcripts differentially expressed.(XLSX)  Click here for additional data file
Genes (6): CACNA1S, CAMK2N1, FNIP2, GPR83, MYRF, ZACN

Column: pone.0257161.s002.xlsx-D20-OXT_ext_D20-OXT_NOT_ext-Gene_Name
Genes (284): AADAC, ABI1, ACOT13, ACTN2, ADAM18, ADAM2, ADIG, AGL, AKAP11, AKAP5, ALDH1L2, APOA1, ARHGEF38, ARL5B, ARL6, ASB9, ASCL3, ATP13A3, ATP1B3, ATP1B4, ATP6V1E2, ATRX, BBS4, BMP2K, BRIP1, BSND, BTBD8, C17orf78, C18orf54, C1QL3, C3orf38, C5, C6orf52, CASP8AP2, CATSPERB, CCDC152, CCDC88A, CCNG1, CD109, CD302, CDC42BPA, CDH18, CEP350, CEP44, CFAP54, CISD1, CKAP2L, CNGB3, CNST, COBL, COL19A1, COL24A1, CPEB4, CPLANE1, CREG2, CST3, CYP8B1, DCP2, DDI2, DDX39B, DENND1B, DNAJB14, DNHD1, DRG1, EDEM3, EFCAB8, ENHO, ETNK1, EXPH5, FABP9, FAM13A, FAM177B, FAM184A, FAM221A, FGD4, FGFR1OP2, FNIP1, FSD1L, G2E3, GDPD4, GEMIN6, GIPC2, GLS, GOLT1B, GPR19, GRIA4, GRID2, H2BC3, HADHB, HMBOX1, HOOK3, HPS5, HSF5, IL20RB, IL36G, IL36RN, INO80D, INSIG2, IPMK, JOSD1, KAT6A, KBTBD8, KDM5A, KDM6A, KIF7, KLF14, KLHL24, KLHL28, KRT2, KRT39, L2HGDH, LCOR, LEKR1, LEMD3, LIFR, LMOD3, LNPEP, LRRC39, LRRC4C, LRRC69, LRTM3, LSMEM1, LTA4H, LTN1, LYRM7, LYSMD3, LYST, MACIR, MAP2, MAP3K2, MARS2, MATN3, MCTS1, MDM4, MED13L, MEGF11, MEIOC, MFAP2, MIF, MISO1, MRPS35, MT-ND1, MTMR8, MTR, MXRA8, MYH3, MYO9A, N4BP2, NBEA, NBEAL1, NDST3, NEBL, NFAT5, NFIX, NIPA2, NR2F2, NTAQ1, NWD1, NXPE1, OC90, OFD1, PANK3, PCP4L1, PGK2, PHC3, PHEX, PHF7, PLAC8L1, PLD1, PLXNA4, PM20D2, POMC, PP2D1, PPIA, PPIB, PPM1K, PPP2R2A, PREX2, PRKDC, PROK2, PRPF8, PRR14L, PRSS23, PTAR1, PTGS1, PTP4A1, PVALB, PXDNL, PYURF, RAP1A, RAP2C, RBM15, RBM41, REV3L, RGS20, RHOH, RICTOR, RIF1, RMI1, RNF125, RO60, ROCK2, RORA, RPL13A, RPL31, RPS24, RRM2B, RSL24D1, RTN3, RXFP1, SACK1A, SCARF2, SEC61G, SEH1L, SESN3, SGMS2, SLC10A5, SLC10A7, SLC16A10, SLC19A2, SLC22A13, SLC30A7, SLC33A1, SLC35F5, SLC36A4, SLC38A2, SLC60A2, SLCO1B3, SLK, SLX4IP, SNTG1, SOX12, STPG2, STX17, SYNE2, SYTL5, TAF7L, TBX19, TCEAL7, TEAD1, TFB2M, TGDS, THAP9, THOC5, TKTL1, TLL1, TM2D3, TM4SF18, TMED7, TMEM145, TMEM209, TMEM236, TMEM245, TMEM41B, TMEM65, TMEM81, TRPM7, TSLIG3A, TTBK2, TTLL7, UBE2D1, UCHL3, UHMK1, USP45, VPS13B, VPS13C, XKRX, XPO4, XRN1, ZBED6, ZBED8, ZDBF2, ZDHHC15, ZMAT3, ZMYM1, ZNF30, ZNF438, ZNF471, ZNF483, ZNF484, ZNF503, ZNF891, ZP2, ZPBP2

Column: pone.0257161.s002.xlsx-D20-OXT_ext_OXT_ext-NOT_ext-Gene_Name
Genes (30): ABHD17B, AGR3, ALOX15B, BHMT2, C10orf67, C14orf180, CDHR5, CDK1, CDKN3, CWH43, DEUP1, DNAH7, ECT2, FAM227A, FANK1, FBXO43, INSL5, LRBA, MALRD1, PIGW, PTPDC1, RP1, SLC1A7, STMND1, SYDE2, THSD7A, TMC2, TMEM35B, TOGARAM2, TRPM5

Column: pone.0257161.s002.xlsx-only_OXT_NOT_ext-OXT_ext-Gene_Name
Genes (347): AADAT, ACER2, ACTN1, ACTRT3, ADAM12, ADAMTS12, ADAMTS14, ADAMTS2, ADAMTS9, ADCY2, ADRA1B, AK7, AK8, AK9, AKAP14, AMZ1, ANK2, ANKMY1, ANKRD45, APP, ARHGEF9, ARMC3, ASPH, ATP2C2, ATP6V1A, AXDND1, B3GALNT2, B9D2, BARD1, BFSP1, BICD1, BICDL2, C11orf16, C17orf58, C20orf96, C6orf118, CA10, CA12, CACNA1D, CASD1, CBLN3, CCAR1, CCDC17, CCDC30, CCDC40, CCDC57, CCDC60, CCDC78, CCDC81, CCDC89, CD79A, CDHR3, CDK14, CDT1, CEBPE, CENPH, CENPO, CENPT, CFAP157, CFAP161, CFAP184, CFAP46, CFAP65, CFAP70, CFAP77, CFAP90, CHSY1, CIBAR2, CIDEC, CIMIP1, CIROZ, CLASP2, COA7, COMP, CPNE9, CREB3L1, CSMD3, DACH2, DAPK2, DAW1, DCDC1, DDIAS, DGKG, DIPK1A, DMXL2, DNA2, DNAAF1, DNAAF19, DNAAF8, DNAH10, DNAH2, DNAH3, DNAH6, DNAI2, DNER, DRC2, DRC7, DRC8, DSCC1, DSG1, DUOX1, DUOX2, DUOXA1, DYNLL1, E2F3, EFCAB12, EFCAB6, EFNB2, ENAH, ENO4, ENTPD8, EPG5, EPHA3, ERICH2, ESCO2, ETFBKMT, EWSR1, EXTL2, EZR, FABP6, FAM187B, FAM216B, FBXO10, FBXO34, FCRL3, FGF13, FKBP2, FLRT2, FLRT3, FRMD5, FSIP1, FSTL1, GAS2L2, GAS2L3, GASK1B, GCNT4, GDAP1, GDE1, GFRA2, GLB1L2, GNPNAT1, GPC2, GPT2, GRIA2, HCK, HECW1, HGFAC, HHATL, HIF1A, HIP1R, HIVEP3, HLA-DMA, HMGA1, HOXB6, HOXB7, HOXB8, HS3ST1, HSF4, HSPH1, ICA1, IFT20, IKZF4, IL17RD, INCENP, ITGA2, ITGAM, ITGAX, KATNAL2, KAZALD1, KAZN, KIAA0319, KIF19, KIF20A, KIF24, KIFC2, KNL1, KNTC1, KPNA2, L1TD1, LALBA, LCA5L, LCLAT1, LEAP2, LHB, LIN9, LMNB1, LRRC25, LRRC43, LRRC66, MAOB, MAP1LC3A, MAP2K4, MAP3K13, MAP3K19, MAP7D2, MCF2L2, MCM10, MCM6, MCM8, ME1, MEF2D, MIS18A, MMS22L, MND1, MNS1, MOCOS, MORN5, MPIG6B, MROH8, MRPL58, MRPS22, MYEF2, MYLK3, MZB1, NAALAD2, NAGPA, NAT14, NCF2, NEK4, NEU3, NGEF, NID1, NKG7, NLN, NLRP1, NOA1, NTMT2, NUDT4, NUPR1, ODAD1, ODAD2, OTUD3, P4HB, PASK, PCGF3, PDE7A, PDXP, PFN2, PGAP4, PGRMC1, PIM2, PIP4K2A, PJA1, PJVK, PLA2R1, PLCH1, PLEKHG1, PPP1R14D, PPP2R2B, PRC1, PRELID3A, PRPH, PRSS22, PRSS38, PRXL2A, PTPRD, PYM1, RAB27B, RADX, RAPGEF5, RCC2, RIMKLA, RIPPLY1, RNF145, RNF5, RYR1, SAMD15, SCD, SCML1, SCML4, SEMA3D, SERINC2, SERPINA6, SETD6, SFPQ, SINHCAF, SIX4, SLC16A9, SLC19A3, SLC24A5, SLC38A4, SLC39A10, SLC4A8, SLC6A3, SMC1B, SMC2, SPACA9, SPAG17, SPAG5, SPAG6, SPATA17, SPATA18, SPATA24, SPATA4, SPATS1, SPRY1, ST3GAL3, STAC3, STOX1, STRADB, SULF2, SULT4A1, TACC1, TACC3, TDRP, TEX26, TGM7, THNSL2, TIPIN, TM6SF2, TMC4, TMEM132A, TMEM150B, TMEM35A, TMEM44, TMIGD2, TMOD4, TNN, TOPBP1, TOX2, TPD52L1, TPM1, TRIP13, TSHR, TSPAN33, TTC12, TTC16, TTC21A, TTC29, TTC34, TTLL6, TTLL9, TTPA, UCP2, UPK1B, USP13, USP2, VIT, VNN1, WDR77, WIF1, WNT4, ZBTB16, ZFYVE28, ZNF300, ZNF536, ZSCAN16

Column: pone.0257161.s002.xlsx-only_D20_-_OXT_ext-Gene_Name
Genes (252): ACP3, ACTB, ACVR1C, ACVR2B, ADAP1, AGBL3, AGBL4, AGMAT, AK9, ALDH8A1, AMD1, ANKRD31, ANKRD37, ANO3, ARHGAP5, ASB16, AVPR1B, AZIN1, B3GALT1, BBS12, BCAT1, BCL2L15, BMP5, BRWD1, BZW2, C11orf65, C16orf86, C4orf33, CACNA1E, CALCR, CAPN9, CASQ2, CCDC157, CCDC178, CCDC38, CCT6B, CD52, CETN1, CETN3, CFAP300, CIMAP1B, CLCN5, CLHC1, CMTM6, CNTNAP5, COMMD8, CRISPLD1, CRNN, CUBN, DCAF17, DCUN1D4, DCX, DEPDC1B, DGKI, DIAPH3, DNAI7, DYNLT5, EAF2, EEPD1, EIF2AK2, ELMOD2, EMP1, ENAM, EPB41L4A, EPHA5, EPX, ESR2, EZHIP, FAM50B, FANCD2OS, FANCM, FAR2, FBXL22, FBXO15, FOXA1, FOXD4L1, FRMPD1, FSTL5, FTL, FZD8, GABRG1, GBP6, GEN1, GJB7, GLB1L3, GMFB, GPC5, GRAMD2B, GRIK2, GRM1, GSTT1, GTSF1, GXYLT1, HMCN1, HMGB1, HOXA11, HOXD11, HPGD, HRCT1, HSPA1L, IFT74, IL33R, INIP, INPP4B, INTS10, INTU, IPO7, IQUB, ITGA1, ITPKA, JPH1, KCNC2, KCNMA1, KDM7A, KIF27, KLRG1, KPNA5, KRT40, KRT77, LDLRAD1, LINGO1, LPAR3, LRBA, LRRC7, LRRC8B, LRRIQ3, LVRN, MALT1, MAMLD1, MANEA, MAT1A, MCF2, MEP1B, METTL25, MMP9, MOB1A, MPDZ, MSS51, MTCL3, MTUS2, MTX3, MYOCD, N4BP2L2, NAPB, NAV3, NCR1, NECTIN3, NEMP1, NMUR1, NPFFR2, NRG4, NRXN1, OCIAD1, OSR2, OVGP1, PAX3, PCBD2, PCBP2, PCMT1, PCNX4, PECR, PGAP1, PGGT1B, PHTF1, PIK3C2A, PIWIL4, PKD2L2, POMK, POP1, POSTN, PPIF, PPP4R3C, PRDM8, PRUNE2, PTMA, PZP, RAPGEF6, RASGEF1C, RC3H2, RFX3, RIPPLY3, RNF14, RPL17, RPL21, RPL22L1, RPL32, RPL34, RPSA, SACS, SAMTOR, SATL1, SAXO2, SCAI, SEL1L2, SELENOI, SEMA3E, SENP2, SGPP1, SH3GL2, SKAP2, SLC16A4, SLC17A3, SLC22A15, SLC26A2, SLC26A7, SLC2A13, SLC2A2, SLC2A4RG, SLC2A5, SLC35A3, SLC38A6, SLC6A15, SLFN5, SMCHD1, SOX6, SSBP2, SSR4, STARD4, STEAP2, STK31, STRA8, STYK1, SULT6B1, SYN2, SYNE2, SYNPO2, TDRD12, TDRD5, TEX11, TEX30, TGFBR1, TLR10, TM4SF20, TMEM60, TOP1MT, TPH2, TSPAN13, TTLL10, TTN, TUBGCP5, UGCG, XYLB, YBX1, ZC2HC1B, ZDHHC17, ZDHHC23, ZFP14, ZGRF1, ZNF106, ZNF487, ZNF573, ZNF699

Column: pone.0257161.s002.xlsx-only_D20_-_OXT_NOT_ext-Gene_Name
Genes (1096): AACS, ABCC11, ABCC5, ABCC8, ABHD14B, ABHD17C, ABHD3, ABHD5, ABL2, ACAD11, ACADM, ACAT1, ACCS, ACOT12, ACSL1, ACSS1, ADAM28, ADAM32, ADD3, ADGRB2, ADGRD1, ADGRL1, ADHFE1, ADTRP, AFAP1, AFF4, AGO2, AGO4, AHNAK, AIF1L, AIFM2, AIM2, AKAP3, AKAP7, AKAP9, AKNAD1, ALCAM, ALG11, ALG6, ALKBH8, ALOX12B, ALOX5, ALOXE3, ALX4, AMMECR1, ANKRD12, ANKRD13B, ANKRD34B, ANKRD6, ANO8, ANP32A, AOPEP, AP1S3, AQP3, ARAP2, ARF3, ARFGEF3, ARHGAP22, ARHGAP29, ARHGAP9, ARHGEF12, ARHGEF25, ARL4A, ARMCX3, ARRDC3, ARSG, ARSI, ASB11, ASIC5, ASPSCR1, ATAD2B, ATAT1, ATF7IP2, ATG2B, ATP1B2, ATP5MC2, ATP6V0A4, ATP7A, ATXN2L, AUH, B3GNT2, B4GALT2, BACH2, BAG2, BCKDHB, BCL10, BET1, BET1L, BFSP2, BGN, BICC1, BIRC3, BLTP1, BLTP3B, BMPR2, BNIP3L, BORCS5, BRAF, BRMS1L, BROX, BTBD19, BTBD9, BTF3L4, BTG1, C16orf89, C19orf67, C1QA, C1QB, C1QC, C1RL, C1orf35, C1orf74, C22orf23, C2CD5, C2orf72, C3AR1, C3orf52, C4orf46, C5orf22, C5orf34, C6orf163, C6orf62, CA5B, CACHD1, CACNG1, CADPS2, CAGE1, CALCOCO2, CALCRL, CAMK2B, CAMK4, CAND2, CARD6, CARF, CARMIL3, CARNS1, CASQ1, CATSPER2, CCDC127, CCDC150, CCDC171, CCDC18, CCDC80, CCDC82, CCDC92, CCL15, CCNDBP1, CCNJL, CD4, CD47, CD9, CDC37L1, CDC50B, CDCA7, CDK10, CDK16, CDK5, CDS1, CEACAM16, CEBPB, CEMIP, CENPU, CERT1, CETN2, CGRRF1, CHCHD5, CHD4, CHD9, CHDH, CHIC2, CHIT1, CHMP4C, CHRNB3, CIMIP2B, CIT, CLCN3, CLDN4, CLIC1, CLIP2, CLK1, CLK4, CLN8, CLOCK, CLPX, CLYBL, CMTM3, CMTM4, CMTM5, CNNM2, COG3, COL17A1, COL18A1, COL27A1, COL4A4, COL6A1, COL6A2, COL6A6, COL7A1, COPZ1, COQ3, CPEB2, CPLX4, CPT1A, CRACR2B, CREB3L2, CRIP3, CRLF1, CRP, CRYAB, CSF1R, CSNK2A1, CTDSPL, CTF1, CTSB, CUL4B, CWC27, CXADR, CXorf38, CYLD, CYP20A1, DAG1, DAPK1, DCBLD2, DCLK2, DCUN1D2, DDAH1, DDI2, DEDD2, DERL1, DERL2, DESI2, DEXI, DGAT1, DGKH, DHRS7, DISC1, DIXDC1, DKK1, DKK3, DLK2, DLX5, DLX6, DMXL1, DNAJB9, DNAJC15, DNAJC30, DNASE1L1, DNHD1, DNMT1, DOK4, DOP1A, DPT, DSCAM, DTNB, DUSP11, DUSP15, DUSP19, DYNLT2, DYRK1B, DYRK4, EDEM1, EDEM2, EEF1AKMT3, EFCAB14, EGFLAM, EHMT2, EIF3J, EIF4E1B, EIF5A2, ELOVL3, EML6, EMX2, ENDOD1, ENKD1, EPB41, EPB41L4B, EPB41L5, EPHX3, EPM2AIP1, EPRS1, EPS15, ERC2, ERCC1, ERCC6L2, ERI2, ERICH3, ERICH5, ERLEC1, ERN2, ESD, ESRP1, ETF1, ETV7, EVA1C, EVC, EVL, EXD1, EXOC8, F2, FABP12, FAM107A, FAM107B, FAM178B, FAM76B, FAM8A1, FAM91A1, FAN1, FANCF, FBXL19, FBXO27, FBXO28, FBXO30, FBXO32, FBXO7, FBXO8, FCER1G, FCHO2, FCHSD2, FCRL1, FERRY3, FGD2, FGF2, FGFR4, FGL1, FGL2, FHIP1A, FKBP10, FLNA, FMN1, FNDC3A, FOXQ1, FRK, FSCN2, FYTTD1, FZD10, FZD4, FZD9, G6PC3, GAB2, GABPB2, GALC, GALE, GALNT4, GAN, GAPDH, GAREM2, GARIN1A, GART, GAS2L1, GATA5, GCC1, GCNT2, GCSAM, GDF9, GDPGP1, GET4, GLTPD2, GMCL1, GMPPA, GMPPB, GNAT2, GOLGA4, GOLGA5, GOLGB1, GOLPH3L, GPLD1, GPR146, GPR151, GPR176, GPRASP3, GPX7, GRAMD2A, GRB7, GRK4, GRPEL2, GRXCR2, GTF3A, H2AC21, H4C1, HACE1, HAL, HAPSTR1, HAUS3, HBQ1, HCFC2, HDAC9, HEATR5A, HEXIM2, HEYL, HIBADH, HIC1, HINT3, HLF, HNF4G, HOMER3, HOOK1, HS3ST3A1, HS3ST3B1, HSBP1, HSD11B1, HSD17B1, HSPA13, HSPB6, HTRA2, HYCC2, IARS1, ID3, IDO1, IFNAR1, IFRD1, IGDCC4, IGF1R, IGF2BP1, IGFBP5, IGFBP6, IGSF8, IL12RB1, IL15, IL9R, ILF3, IMPG2, INHA, INPP1, INPP4A, INSIG1, INSR, INTS11, IPPK, IRAK1BP1, IRAK3, IRAK4, IRF8, ISL2, ITGAV, ITGB2, ITGB6, ITGB8, ITPKC, ITPR2, ITPRID2, IVNS1ABP, IZUMO1R, JADE1, JAKMIP3, JAML, JMJD8, JOSD1, KCNA3, KCNAB1, KCNH1, KCNH3, KCNH7, KCNJ15, KCNJ8, KCNRG, KCTD11, KCTD8, KCTD9, KDM1B, KDSR, KIAA1217, KIF15, KIF26B, KL, KLF9, KLHL11, KLHL2, KLHL42, KLK1, KRAS, KRT80, LAMA2, LAMA3, LARP1B, LARS1, LBR, LCOR, LDAF1, LEF1, LEPR, LGALS8, LGI3, LGR4, LGR6, LGSN, LIG4, LIMD1, LIPE, LMBRD2, LONRF3, LPGAT1, LRCOL1, LRFN3, LRIF1, LRIT3, LRP1B, LRP4, LRRC10B, LRRC26, LRRC72, LRRC74A, LRRC75A, LRRC75B, LRRN1, LSAMP, LSM11, LTBP3, LTBP4, LYG1, LYPD3, MACC1, MACO1, MAML2, MAML3, MAN1A2, MANF, MAP3K20, MAP3K8, MAP4K2, MAPRE1, MAPRE2, MAZ, MBIP, MBLAC2, MBP, MCCC2, MCOLN2, MCUR1, MDGA1, MEAF6, MED17, MEI1, MEN1, MFHAS1, MFN1, MFSD11, MFSD6, MGAM2, MGAT2, MICAL2, MIMS1, MINDY2, MIPOL1, MIS18BP1, MISP, MKLN1, MME, MMEL1, MMP24, MN1, MOB2, MOB3B, MON2, MOSPD1, MOSPD2, MPP2, MPP7, MPZL3, MRE11, MRPS7, MSH5, MSL2, MSX1, MTMR1, MTMR4, MUC1, MUCL3, MYBL1, MYCBP2, MYH7B, MYLIP, MYSM1, N4BP2L1, N4BP2L2, NACAD, NADK2, NAE1, NCAN, NCKAP5L, NDEL1, NDFIP2, NDP, NECTIN1, NEK7, NFAM1, NFKBID, NFU1, NGLY1, NLRP1, NME4, NME5, NOD1, NOL4L, NPC1, NPTXR, NPVF, NPW, NR1D2, NR3C1, NSG2, NSMF, NTN4, NUCB2, NUDT12, NUDT5, NUFIP2, NUS1, NWD2, NXN, NXPE3, OAT, OBSCN, OCIAD2, ODR4, OGT, OLFM1, OMG, OPN3, OPTN, OR2C1, OR6S1, ORAI2, ORMDL1, ORMDL3, OSBPL8, OSER1, OSR1, OSTC, OTC, OTUD7B, OVOL1, OXR1, PABIR2, PAFAH1B3, PAG1, PARP11, PARP4, PARP9, PATJ, PAWR, PBX2, PCCA, PCDHGA1, PCDHGB4, PCGF5, PCMTD1, PDE3B, PDE4DIP, PDIA2, PDIA5, PDLIM1, PDPK1, PDZK1, PFKFB3, PFN1, PGM2L1, PGM3, PGRMC2, PHACTR1, PHKA1, PI16, PIK3CA, PITPNB, PITPNC1, PITX3, PKD1L1, PKDCC, PKIB, PKN3, PLA2G12A, PLA2G4D, PLA2G6, PLCG1, PLEKHG5, PLEKHG6, PLEKHH3, PLEKHM3, PLK3, PLXNA2, PLXNB3, PODN, POFUT3, POLG2, POLH, POLR1G, POLR3C, POLR3GL, POU2F2, POU2F3, POU5F1, PPARGC1A, PPFIA3, PPFIBP1, PPFIBP2, PPIA, PPM1A, PPP1R14C, PPP2R1B, PPP2R2C, PPP2R3A, PPP4R2, PPP4R4, PPP5C, PRAG1, PRDX2, PRDX4, PRELID2, PRKAG2, PRKAR1B, PRMT1, PRMT8, PRPS2, PRR12, PRRC1, PRRG1, PRRG2, PRSS37, PRUNE2, PSCA, PSEN1, PSORS1C2, PTGFRN, PTP4A3, PTPN14, PTPRC, PXDC1, PYROXD2, QPCTL, R3HDM2, RAB11FIP3, RAB18, RAB30, RAB40C, RAD51C, RAD54B, RAG2, RALYL, RANBP3L, RAP1GAP, RAP1GDS1, RARA, RASEF, RASGEF1B, RASSF3, RASSF6, RB1, RB1CC1, RBM18, RC3H1, RCC1, RCN1, RDH13, REC114, REC8, RELT, RESF1, RFTN1, RGCC, RGMA, RGS14, RGS9, RHBDD2, RHCG, RHEB, RHNO1, RHOT1, RIPOR2, RIT1, RMDN3, RNASEH2C, RNF103, RNF149, RNF151, RNF187, RNF213, RNF217, RNF222, RNF24, ROR1, RPIA, RPL7A, RPLP0, RPP40, RPS12, RPS20, RRAGD, RRH, RS1, RSBN1, RTN4, RUNX2, RUNX3, S100A6, SACK1C, SAG, SALL1, SALL2, SAMD1, SAP30, SAPCD1, SARAF, SAT1, SBK1, SCAND1, SCN2B, SCRN3, SDCBP, SDE2, SDR16C5, SEC14L3, SEC22A, SEC23IP, SEL1L, SELENOP, SENP5, SENP6, SERINC5, SERP1, SERPINB9, SESTD1, SEZ6L2, SF3A2, SF3B5, SFT2D2, SGK1, SGK3, SGPL1, SH2D3A, SH3BP2, SH3GLB2, SH3KBP1, SHCBP1L, SHE, SHISA4, SHISAL2B, SHOC2, SIAH1, SIRT6, SKAP1, SLC10A6, SLC12A2, SLC12A3, SLC13A1, SLC13A4, SLC15A1, SLC1A2, SLC1A4, SLC20A2, SLC22A4, SLC22A5, SLC23A3, SLC25A18, SLC25A31, SLC25A33, SLC27A3, SLC2A11, SLC35D2, SLC35E4, SLC36A3, SLC38A1, SLC38A12, SLC38A8, SLC38A9, SLC39A13, SLC39A14, SLC39A8, SLC3A1, SLC40A1, SLC47A2, SLC5A3, SLC5A6, SLC6A8, SLC6A9, SLC7A2, SLC7A5, SLC7A6, SLC8B1, SLC9A4, SLF2, SLFNL1, SLITRK6, SLTM, SMAD9, SMCR8, SMG1, SMIM11, SMIM14, SNIP1, SNRPA, SNX10, SNX11, SNX22, SNX30, SNX5, SNX7, SOD2, SORCS2, SORL1, SORT1, SOWAHB, SP110, SP4, SPAG7, SPAG9, SPATA25, SPATA9, SPATS2L, SPCS3, SPMIP5, SPPL2A, SPR, SPRTN, SPTY2D1, SREK1IP1, SRGAP3, SRP19, SRPK3, SSBP4, SSH2, SSR1, SSUH2, ST18, ST3GAL6, ST6GAL1, STAM2, STAP2, STAT4, STEAP1, STMN1, STON2, STX12, STYXL1, SULF1, SULT1E1, SULT2B1, SUMO2, SVOPL, SYNJ2, SYNRG, SYP, TAF10, TAOK1, TASOR2, TBC1D15, TBC1D8, TBC1D8B, TCEA2, TCP11L2, TEF, TERB1, TEX14, TEX15, TEX28, TF, TFEB, TGFB3, TGM2, THAP5, THAP6, THG1L, TIGAR, TIMELESS, TK1, TLE3, TLL2, TLR1, TLR6, TM6SF1, TMED9, TMEM131L, TMEM14A, TMEM170A, TMEM215, TMEM218, TMEM25, TMEM258, TMEM45B, TMEM51, TMEM9B, TMF1, TMIGD1, TMOD1, TMPRSS11A, TMPRSS12, TMPRSS7, TNFAIP8, TNFSF15, TNNC2, TNNI1, TNR, TP53I3, TPBG, TPO, TPP2, TRAM1, TRDMT1, TRIB1, TRIM16, TRIM23, TRIM27, TRIM33, TRIM34, TRIM4, TRIM66, TRMT10A, TRMT13, TRNAU1AP, TRPM2, TRPV2, TSKU, TTC31, TTF1, TUBA1C, TUBB2B, TVP23A, TXNDC11, TXNDC16, TYW2, U2AF1, U2AF1L4, UBE2J1, UBR1, UBTF, UBXN2A, UCN2, UFL1, UFM1, UNC13C, UNC80, UPK3A, UPP1, USF3, USP31, USP51, USP53, VCPIP1, VEGFA, VPS53, VWA5A, VWF, WASHC4, WDCP, WDR45, WDR72, WDSUB1, WHAMM, WLS, WWTR1, XG, XPA, XPOT, XRRA1, YIPF7, YWHAQ, ZBED1, ZBTB25, ZBTB37, ZBTB41, ZBTB44, ZBTB47, ZBTB6, ZBTB7C, ZBTB8A, ZDHHC20, ZDHHC21, ZFP3, ZMYM3, ZMYND11, ZNF135, ZNF215, ZNF236, ZNF277, ZNF331, ZNF33A, ZNF354C, ZNF420, ZNF428, ZNF467, ZNF511, ZNF518B, ZNF546, ZNF554, ZNF575, ZNF579, ZNF583, ZNF641, ZNF652, ZNF655, ZNF671, ZNF684, ZNF845, ZNHIT6, ZNRF2, ZSCAN2, ZSCAN22, ZSWIM3
